Paper: PMC6753094
Gene lists read by software from the paper's tables and supplementary files (Rummagene). Names were converted to human gene symbols, whatever the organism studied; row order is not kept.

Column: 41598_2019_Article_49188.nxml--GENE
Caption: was tested in duplicate. The protocol included a denaturation cycle at 95 °C for **1**  Details of primers used for gene expression analysisGAPDHMMP1MMP3MMP8MMP10MMP13ADAMTS 4ADAMTS 5TIMP 3IL 1βIL 6IL 8IL 10TNFαGROαMCP1RANTESIKKαNFKB1RELANFKBIAiNOS 2SOX 9ACANCOL2A1
Genes (13): ACAN, CCL2, CCL5, COL2A1, GAPDH, MMP1, MMP10, MMP13, MMP3, MMP8, NFKB1, NFKBIA, RELA
